Paper: PMC13540859
Gene lists read by software from the paper's tables and supplementary files (Rummagene). Names were converted to human gene symbols, whatever the organism studied; row order is not kept.

Column: 12986_2026_1160_MOESM1_ESM.xlsx-Supplementary_Table_4-Supplementary_Table_4_ROC_analysis_for_ten_DELMRGs
Genes (10): CYP1A1, CYP2E1, CYP3A4, CYP4A22, FAR1, MED18, PLA2G10, PTGS2, SLC27A5, UGT8
